Gene lists read by software from the paper's tables and supplementary files (Rummagene). Names were converted to human gene symbols, whatever the organism studied; row order is not kept.

Genes (6): BTBD2 DACH1 HBA1 LMNB2 NPRL3 TENT2
Column: 41467_2020_18527_MOESM6_ESM.xlsx-Sheet1-Unnamed_1
Caption: Primers used to detect origin activity for various origins are given in Supplementary Data **4**  Supplementary Data 4

Genes (6): DNMT1 HSPA1A HTT LMNB2 MYC TOP1
Column: 41467_2020_18527_MOESM3_ESM.xlsx-1c_Known_origins-Unnamed_1
Caption: overwhelming majority of which were low-activity IS belonging to immortalised cell types (Supplementary Data **1a, b**)  Supplementary Data 1

Paper: PMC7506530
